Paper: PMC6738349
Gene lists read by software from the paper's tables and supplementary files (Rummagene). Names were converted to human gene symbols, whatever the organism studied; row order is not kept.

Column: fonc-09-00868.nxml--Protein
Caption: with MIEN1 (Figure 6). The possible interaction or association of MIEN1 is shown in **Table 2**  Possible interaction or association of MIEN1 with other proteins and possible outcomesPGAP3SELTSEP1GPX1VIMPSTARD3TCAPERBB2GRB7
Genes (8): GRB7 SELENOT ERBB2 PGAP3 GPX1 TCAP SELENOS STARD3
